Gene lists read by software from the paper's tables and supplementary files (Rummagene). Names were converted to human gene symbols, whatever the organism studied; row order is not kept.

Genes (9): RNF220, DOCK8, PLPPR5, JAZF1, RYR3, CTBP2, SGCD, PTPRE, ANKRD13C
Column: awae110_supplementary_data.pdf-13-Closest_Gene

Paper: PMC11449136
